Paper: PMC5896562 (part 36 of 67)
Gene lists read by software from the paper's tables and supplementary files (Rummagene). Names were converted to human gene symbols, whatever the organism studied; row order is not kept.

Column: NIHMS882515-supplement-Supp_Table_4.xlsx-GSEA_Genesets_Analyzed-MIPEP
Caption: to annotate differentially enriched biological pathways (Fig. 2b, c, Extended Data Fig. 4, and **Supplementary Table 4a–f**)
Genes (949): ABCC5, ABCF2, ABHD6, ABITRAM, ACAT1, ACO1, ACSBG1, ACVR1, ADAM12, ADAT1, ADRB2, AEBP1, AEN, AHCY, AIFM2, AIMP2, AKAP13, AKAP9, AKT1S1, ALDH2, ALDH5A1, ALG13, ANGPTL2, ANGPTL4, ANK3, ANLN, ANP32E, ANTXR1, ANXA1, ANXA2, ANXA4, AP1B1, APH1A, APOC1, APOD, APPL1, ARHGDIA, ARHGEF40, ARID5B, ARL5B, ARMCX2, ARPP19, ARRB1, ASIC4, ASPM, ATG4D, ATG7, ATM, ATP13A3, ATP1B1, ATP5F1B, ATP5F1C, ATP6V1C1, ATP7A, ATP8A1, ATP8B1, ATRNL1, AUTS2, AVL9, B2M, B4GALT6, BAK1, BATF3, BAX, BBS10, BCL10, BCL2, BCL2L1, BCL2L2, BCL6, BEX1, BICD1, BLVRA, BLVRB, BMPR1A, BNIP3L, BPGM, BRCA1, BRD8, BRIX1, BTBD3, BTF3L4, BTG2, BUB1B, C12orf75, C1QBP, C1R, CACNA2D1, CALM2, CAPZA2, CARD10, CASP7, CBL, CBR3, CBX4, CCDC77, CCNB1, CCND1, CCNE1, CCSAP, CD164, CD207, CD36, CD9, CDC20, CDC42EP2, CDC50A, CDC7, CDCA2, CDCA8, CDH11, CDH8, CDK1, CDK2AP2, CDK4, CDKN2B, CDKN2D, CDS1, CDT1, CEBPB, CEBPG, CENPA, CENPE, CEP41, CEP55, CEP78, CEPT1, CERS2, CES2, CFAP97, CFDP1, CGN, CHCHD2, CHD1L, CHEK1, CHMP1A, CHN2, CHST7, CISH, CIT, CKS1B, CLCN4, CLCN6, CLIC4, CLN6, CLOCK, CLSPN, CLTCL1, CMPK2, CNOT3, CNOT6, COL12A1, COL3A1, COL9A2, COX17, COX5B, COX7A2L, CPA2, CPSF2, CRAMP1, CREBZF, CRIP2, CRK, CRNKL1, CRYAB, CSAD, CSE1L, CSPG5, CST3, CTBS, CTSB, CTSC, CTSD, CTSL, CX3CL1, CXCR4, CXXC4, CYB5A, CYRIA, CYTH1, CYTH3, CYTL1, DAZAP2, DBF4, DBT, DCK, DDB2, DDIAS, DDOST, DDR1, DDX25, DDX39A, DDX47, DENND2A, DENND2B, DGAT2, DHCR7, DHX29, DHX8, DHX9, DIPK1B, DLG1, DLGAP5, DNAJB9, DNAJC1, DNAJC9, DNMT1, DOCK4, DOCK9, DOLPP1, DPF3, DPM1, DTNA, DUSP1, DUSP26, DUSP6, DVL3, DYNLT1, DYRK4, E2F1, E2F7, E2F8, EBLN2, EBP, ECM1, ECT2, EEF1A1, EEF1D, EEF1E1, EFNB2, EHF, EIF2B1, EIF3B, EIF4A3, EIF4H, ELL, ELOB, ELOVL6, EMC8, ENAH, ENOX2, ENPP1, EPB41, EPOR, EPRS1, EPS15, ERCC1, ERCC4, ERCC8, ERLIN1, ERRFI1, ETF1, ETS1, ETV6, EXO1, EZH2, F8, FAAH, FADS1, FAF2, FAM117A, FARSB, FASTKD1, FBXO41, FBXW5, FDPS, FDXR, FGF2, FGFR3, FIGNL1, FKBP2, FLNA, FMR1, FN1, FNDC3B, FOXC1, FOXN3, FOXO4, FRMPD1, FTL, FUBP1, FUS, FUT8, FUT9, FXR1, FYB1, FZD2, FZD7, FZR1, GADD45A, GADD45G, GAS2, GASK1B, GATAD2A, GCLC, GCLM, GEM, GGH, GLIS3, GLRX, GLUL, GLYR1, GMPR, GNA12, GNAQ, GNPDA2, GOLGB1, GOLT1A, GPC3, GPHN, GPI, GPNMB, GPR180, GPR37, GPR52, GPSM2, GPX3, GRB2, GREB1, GRHPR, GRIA3, GRSF1, GSK3B, GTF2H1, GTF2H4, GZF1, H2AC13, H3-3B, H4C12, H4C5, HACL1, HAS2, HBG2, HDAC10, HDAC4, HDAC9, HECTD4, HEG1, HELLS, HES6, HEXA, HIGD2A, HIPK3, HLA-A, HLA-DPA1, HMGA1, HMGB2, HMGCL, HMGN2, HMOX2, HNRNPAB, HNRNPH1, HPDL, HSP90AA1, HSPA2, HSPA9, HSPB1, HSPG2, ICA1, IER2, IFFO2, IFIT2, IFITM1, IFITM3, IFT43, IGF1R, IGFBP5, IKBKE, IL12A, IL13RA1, IL23A, IL4R, IMPDH1, INO80, IRAK2, IRF2, IRF7, ISYNA1, ITFG2, ITGB1, ITGB3BP, ITPR1, ITPRIPL2, JCAD, JMJD1C, KAT2B, KAT6B, KAT8, KATNA1, KATNB1, KCNJ3, KCNK1, KCNN4, KCTD12, KCTD20, KDELR3, KIF13B, KIF14, KIF1B, KIF3B, KIF5B, KIF9, KIT, KLC1, KLF6, KLHL23, KLHL8, KMT2A, KNTC1, KPNA2, KPNA5, KPNA6, KRT18, KYAT3, LAGE3, LAMA3, LANCL1, LAPTM5, LATS2, LDHB, LDLR, LDLRAD4, LGALS1, LGALS3BP, LHFPL2, LIG1, LPAR1, LPIN1, LPP, LPXN, LRBA, LRP1, LRRC8C, LZTR1, MACIR, MAD2L1, MAFF, MAN1C1, MAP2, MAP3K11, MAP3K20, MAP3K3, MAP3K5, MAP3K8, MAPK7, MAPT, MARCKS, MARCKSL1, MAST2, MBD1, MBNL1, MBP, MCM2, MCM5, MCTP1, MDFI, MDFIC, MDM2, MECOM, MED4, MESP1, METTL13, METTL5, MEX3B, MICALL2, MIF, MINAR1, MINK1, MKNK2, MLLT6, MMP2, MNAT1, MOB3A, MPC2, MPND, MPV17, MSH2, MSRB2, MSX1, MT2A, MTMR3, MTRF1, MTUS1, MYB, MYBL1, MYLK, MYO1D, MYO6, MYOZ3, NAA15, NABP1, NAXE, NBAS, NCAM1, NCAPG, NDUFA13, NDUFA5, NDUFAF6, NDUFB1, NDUFB3, NDUFB9, NDUFS1, NDUFS6, NDUFV2, NELFA, NET1, NF1, NFE2L1, NFIC, NFKBIZ, NFS1, NFYC, NHSL1, NINJ1, NIPBL, NIPSNAP2, NKD1, NME2, NOL11, NPAS2, NPR2, NPR3, NPTN, NR4A1, NRP2, NUDT4, NUFIP1, NUP37, NUP88, NUPR1, NUTF2, ODC1, OPRD1, OR3A1, ORAI2, ORC2, ORMDL3, OSTF1, P2RX5, PACSIN2, PAFAH1B1, PAFAH1B3, PAFAH2, PAPSS1, PARD3, PARD6G, PARP8, PAWR, PCBP1, PCDH10, PCGF5, PCYT1B, PDCD6IP, PDE3A, PDE7B, PDGFC, PDIA4, PDP2, PDPK1, PDPN, PDXDC1, PEX1, PFKL, PGF, PGM1, PHB2, PHF21A, PHGDH, PHLPP1, PIDD1, PIGG, PIGQ, PIK3CB, PINX1, PITPNB, PITRM1, PKD2, PKM, PKMYT1, PLAG1, PLD1, PLD3, PLD6, PLEKHG5, PLK1, PLK4, PLOD2, PLPBP, PLXNC1, PMPCA, PNRC1, PODXL, POLD4, POLI, POLN, POLR1G, POLR2F, POLR2J, POMGNT1, POPDC1, PPARA, PPDPF, PPFIA3, PPIL1, PPM1D, PPP1R3D, PPP2CA, PPP2R1A, PPP4C, PPP4R3A, PRAG1, PRDM4, PRKAA1, PRKACB, PRKAG1, PRKD3, PROS1, PRPF39, PRR11, PRR16, PRRX1, PSAP, PSEN1, PSMA3, PSMB10, PSMB4, PSMB6, PSMB8, PSMB9, PSMC2, PSMC3, PSMD13, PSMD14, PSMG1, PTCH1, PTGDS, PTGES3, PTK2, PTN, PTPA, PTPN12, PTPRD, PTPRO, PXN, PYGB, PYGM, QPCTL, QSOX1, RAB3A, RAB40C, RAB4B, RAB9A, RAD1, RAD23B, RAD51, RAI14, RALA, RALB, RALGPS1, RANBP2, RANBP3, RAP1GAP2, RAP2B, RAPH1, RASA1, RASD1, RASL10B, RBBP4, RBFOX2, RBM12, RBM15, RBM18, RBMS3, RCAN2, RDH14, REL, REPIN1, RFC5, RGL1, RGMB, RGS19, RHOB, RHOG, RHOT2, RIOK3, RNASE4, RNF138, RNF14, RNF144B, RNF213, RNMT, RO60, RPA1, RPGR, RPL15, RPL23, RPL27A, RPP14, RPP25L, RPS11, RPS18, RPS27, RPS3, RPS6KA3, RPS7, RPSA, RRAS, RRM1, RRP1B, RSRP1, RTKN, RUVBL1, SACS, SAFB, SALL2, SAT1, SCAMP3, SCMH1, SCML2, SCN4B, SCP2, SCUBE3, SDF2, SDHA, SDHC, SEC14L1, SEC14L5, SEC23A, SELENOP, SELENOS, SEMA3C, SEMA4G, SEPHS2, SERF2, SERPINB6, SERTAD1, SFT2D3, SH2B3, SH3BP4, SH3GL3, SH3RF1, SH3TC1, SHC1, SHC3, SHROOM1, SIPA1L1, SKIL, SLC16A1, SLC16A4, SLC16A6, SLC17A5, SLC19A1, SLC1A4, SLC1A5, SLC20A1, SLC22A4, SLC25A14, SLC2A1, SLC30A5, SLC31A2, SLC35A1, SLC35A3, SLC37A1, SLC39A13, SLC41A1, SLC6A8, SLITRK5, SLPI, SMC3, SMG9, SMOC2, SMPD4, SNAP23, SNN, SNRPA1, SNRPF, SNW1, SNX10, SOCS2, SOD1, SOX10, SOX4, SPARC, SPCS3, SPOP, SPOPL, SPTAN1, SPTLC1, SRCAP, SRP14, SRPK1, SRPX, SRSF1, SRSF2, SRSF4, SRSF6, ST3GAL2, ST3GAL4, ST6GALNAC4, STAT1, STAT3, STIL, STIM1, STK39, STK4, STS, STUB1, SUB1, SUFU, SUGP1, SUMF2, SUMO1, SVIP, SYN3, TAF10, TAF7, TALDO1, TANC1, TAP2, TCEAL1, TCF12, TCF4, TCOF1, TDG, TFAP2A, TFCP2L1, TFRC, TGFB1I1, THUMPD1, TIA1, TIAM1, TIAM2, TIMM17A, TIMM9, TIMP3, TIPARP, TK1, TLE1, TM7SF2, TMED8, TMEFF2, TMEM100, TMEM248, TMEM45A, TMEM87A, TMEM97, TMPO, TNFRSF11A, TNFRSF1A, TNFSF9, TNRC6B, TOP1, TP53, TP73, TPD52, TPM1, TPPP, TRAM2, TRIB3, TRIM23, TRIM27, TRIM38, TRIM5, TRIP10, TRIP12, TROAP, TSC22D3, TSN, TSPAN15, TSPO, TST, TTF2, TUBB4B, TUBG2, TXNIP, TXNL4A, TXNRD2, TYR, UBA52, UBE2B, UBE2L3, UBE2T, UBE3A, UBE4B, UCP2, ULBP2, UNG, UPF1, UQCC5, USP13, USP39, VAMP8, VAV2, VDAC2, VEGFA, VIM, VPS26B, VPS29, VPS37B, VPS41, VTI1B, VWA5A, VWA8, WDR37, WDR43, WDR76, WDR77, WEE1, WIPI1, WNK1, WRNIP1, WWC1, XPA, XPOT, XRCC5, XRCC6, YBX1, YIF1A, YWHAE, YWHAG, ZBTB17, ZBTB43, ZCCHC18, ZEB2, ZFP36, ZMYM2, ZMYM4, ZNF134, ZNF185, ZNF202, ZNF219, ZNF239, ZNF25, ZNF250, ZNF292, ZNF302, ZNF337, ZNF41, ZNF43, ZNF461, ZNF593, ZNF600, ZNF629, ZNF664, ZNF738, ZNF787, ZNF804A, ZNF839, ZYG11B

Column: NIHMS882515-supplement-Supp_Table_4.xlsx-GSEA_Genesets_Analyzed-UNG
Caption: to annotate differentially enriched biological pathways (Fig. 2b, c, Extended Data Fig. 4, and **Supplementary Table 4a–f**)
Genes (944): ABCA3, ABCB7, ABCC4, ABCC5, ABHD12, ABL1, ACAA1, ACAA2, ACADM, ACO1, ACSL1, ACTL6A, ADAM10, ADAM19, ADIPOR2, ADORA2B, AEN, AHNAK, AIFM1, AK2, AKT3, ALDH1B1, ALDH3A2, AMD1, AMDHD2, AMPD3, ANKH, ANKRD13A, ANP32A, ANP32E, AP2A2, AP2S1, AP5Z1, APC, APCDD1, API5, APOBEC3F, APOE, APPL2, ARF3, ARFGEF3, ARHGAP17, ARHGAP27, ARHGEF18, ARL10, ARMC8, ARMCX3, ARPC1A, ARPC1B, ASPSCR1, ATG4C, ATOX1, ATP10D, ATP11C, ATP1B3, ATP5MG, ATP6V1C2, ATP6V1F, ATRX, AURKB, B2M, B4GALT1, BAIAP3, BANP, BARD1, BAX, BBC3, BCAT1, BCKDK, BCL11A, BCL2, BCLAF1, BET1, BEX2, BEX3, BID, BIRC5, BLVRA, BMAL1, BRIX1, BRSK2, BUD31, C1QBP, C1orf162, C5, C6orf136, CA11, CA12, CACNA2D1, CAD, CADM1, CALD1, CALM3, CALR, CAMKK1, CANX, CAPZA1, CARD6, CARM1, CASK, CAT, CAV2, CBL, CC2D1A, CCDC106, CCDC86, CCNB1, CCND1, CCNE1, CCNF, CD164, CD2AP, CD9, CDC20, CDC25C, CDC42EP3, CDC45, CDC6, CDC7, CDH3, CDK1, CDK13, CDK14, CDK17, CDK18, CDK4, CDK6, CDKN1A, CDKN1C, CDKN2C, CDKN3, CDS1, CEBPB, CEBPD, CEBPG, CENPP, CENPV, CEP44, CEP68, CHEK1, CHEK2, CHKA, CHST6, CIAO1, CIRBP, CISH, CITED2, CIZ1, CKS1B, CLCN2, CLDN11, CLDN15, CLOCK, CLP1, CLYBL, COCH, COG5, COL15A1, COL18A1, COL3A1, COMMD10, COX15, COX18, CPM, CPNE1, CR1L, CRAT, CRCP, CRIP2, CROT, CSAD, CSNK1E, CSRNP1, CST3, CSTB, CSTF3, CTBP2, CTCF, CTSC, CTSF, CTSL, CTTN, CTTNBP2NL, CUL3, CUTA, CUX1, CXCR4, CXXC5, CYB5A, CYP1B1, DAPK3, DAZAP1, DCAF15, DCTN1, DDB2, DDHD1, DDIAS, DDX6, DECR1, DEDD, DGKE, DHTKD1, DLG1, DLG4, DLG5, DNER, DNPH1, DOHH, DOK1, DOK3, DTL, DUSP2, E2F1, E2F8, EBP, ECH1, EDARADD, EEF1B2, EEF1D, EID2, EIF1B, EIF2AK2, EIF3B, EIF3C, EIF4A2, EIF4A3, EIF4EBP2, EIF4G1, ELAVL1, ELF1, ELK3, ELL2, ELOA, ELOVL5, ELOVL6, ELP1, ENG, ENO1, ENPP4, ENTPD5, EPHB3, EPRS1, ERAL1, ERBB3, ERCC5, ERN1, ERO1A, ETF1, ETV1, EXOC5, FADS2, FAM135A, FAM162A, FAM174A, FAM204A, FAM3C, FARSA, FBL, FBXO25, FBXW11, FDX1, FECH, FEM1B, FGD1, FGD3, FGF11, FGF12, FGFR3, FKTN, FN3K, FOS, FOSB, FOSL2, FOXD1, FSTL1, FUBP1, FUS, FUT8, FXN, FXYD5, FZD5, GABARAP, GABARAPL1, GABPA, GABRA2, GADD45A, GADD45G, GAK, GALNT3, GALNT6, GALT, GATAD1, GBP1, GBP2, GCA, GCHFR, GCLM, GDAP1, GEMIN2, GFPT2, GFUS, GGH, GGT7, GHITM, GJC1, GLIS2, GLS, GLUL, GMCL1, GMDS, GMEB1, GMNN, GMPR, GNL3, GNPNAT1, GPAA1, GPAM, GPCPD1, GPD1L, GRB2, GRINA, GRK6, GSPT1, GSTM2, GSTT1, GTF2I, GYPC, H1-2, H4C11, H4C13, HACD1, HARS2, HBEGF, HCCS, HCFC1, HDAC1, HDAC9, HDGFL3, HEBP1, HEG1, HELLS, HERPUD1, HGS, HIBADH, HIKESHI, HIP1, HIPK1, HIVEP2, HK1, HMGB1, HMMR, HMOX1, HNMT, HNRNPA1, HNRNPA3, HNRNPR, HOMER1, HOMER3, HP1BP3, HPRT1, HROB, HSD17B4, HSD17B8, HSF2, HSP90AA1, HSPB1, HYAL2, ID2, IDH3A, IER5, IFI30, IFITM1, IFITM3, IFT54, IGF2BP3, IGF2R, IGFBP2, IGFBP4, IGSF3, IL10RB, IL17RA, ILF2, IMP4, IMPA2, IMPDH2, IRAK1, IRAK4, IRF4, IRS1, IRS2, IRX3, ISOC1, ITGA6, ITGAE, ITGB3, ITGB8, ITPA, ITPR2, JMJD1C, JRKL, JUN, KALRN, KAT2A, KAT6B, KCNS3, KDELR1, KDM3A, KHDRBS3, KIF11, KIF14, KIF20A, KIF21A, KIF23, KLC2, KLF10, KLF3, KLF6, KLF9, KLHL14, KLHL28, KLHL5, KMT2A, KMT2E, KNSTRN, KPNA6, LAMC1, LAMP1, LAMTOR3, LAPTM5, LCP1, LDLRAP1, LGMN, LHFPL2, LIG1, LIN37, LIN52, LIN9, LIPA, LITAF, LMO7, LMTK2, LNP1, LPAR2, LPCAT1, LPIN1, LPL, LSM10, LSM6, LY96, MAGEB2, MAGOHB, MAL, MALT1, MAML1, MAN2A2, MANF, MAP3K7, MAP3K9, MAP4K2, MAP4K3, MAPK1, MAPRE1, MATN1, MCAM, MCL1, MDK, MDM2, MED14, MED6, MED7, MEF2C, MEGF10, MELTF, MERTK, METAP1, METTL1, MGAT2, MGAT5, MIA, MICAL2, MIF, MIOS, MITF, MKKS, MKNK1, MMP11, MMS22L, MNAT1, MOSPD3, MPP1, MPST, MPZL2, MREG, MRPL16, MRPL18, MRPL20, MRPL50, MRPS18A, MRPS28, MSH2, MSH6, MT1A, MT2A, MTHFD2L, MTMR2, MTNAP1, MVK, MXD1, MXD4, MYLK, MYO10, MYO6, NAA15, NAB2, NAE1, NAGPA, NCK1, NCK2, NDUFA6, NDUFB1, NDUFB6, NDUFS5, NDUFV3, NEDD8, NEDD9, NEIL1, NES, NET1, NETO2, NF1, NFATC2IP, NFATC4, NFKB1, NFKB2, NFX1, NFYA, NFYC, NISCH, NIT1, NLGN1, NME3, NOD2, NOP10, NPC1, NPM1, NPR2, NR2F1, NR3C2, NRIP1, NRXN1, NSD1, NSD2, NTHL1, NUCB1, NUDT1, NUP153, NUP37, NUP62CL, NUP85, NUPR1, OAS1, ODAD4, ODC1, OGG1, OPRD1, OXCT2, P2RX5, P2RY1, PAICS, PAIP2B, PARD3, PARP1, PATJ, PAX8, PCBP2, PCLAF, PCSK7, PDE12, PDGFC, PDIA5, PDK1, PDLIM3, PDLIM5, PDS5B, PDZRN3, PEX14, PFKL, PFKM, PFN1, PFN4, PGK1, PHACTR2, PHF12, PHTF1, PIAS3, PICALM, PIK3R1, PIK3R2, PIP4P2, PITPNA, PKIG, PKNOX1, PLAAT4, PLAT, PLAUR, PLEC, PLIN2, PLPP3, PLXNA1, PM20D2, PML, PNKP, PNP, POLA2, POLD1, POLD4, POLR2E, POLR2K, POLR3G, POT1, PPARD, PPFIA1, PPIA, PPM1A, PPM1F, PPM1H, PPP1R3F, PPP2CA, PPP3CB, PPP4R2, PPT2, PRDM2, PRDX1, PRDX5, PRIM2, PRKACB, PRMT5, PROS1, PROSER1, PRPF6, PRPS2, PRR11, PRRG1, PSMA1, PSMA4, PSMB2, PSMB5, PSMB7, PSMB8, PSMB9, PSMC1, PSMC3, PSMC4, PSMD5, PSME1, PSPH, PTCH1, PTDSS1, PTGDS, PTGR1, PTN, PTPN12, PTPRD, PTPRE, PTPRG, PTPRJ, QKI, QSOX1, RAB11B, RAB11FIP4, RAB22A, RAB31, RAB35, RAB6B, RALGDS, RANBP1, RAP1B, RAP1GAP, RAP2A, RAPGEF2, RAPGEFL1, RASA2, RASSF4, RB1, RBFA, RBFOX2, RBM14, RBM19, RBM5, RDH5, RENBP, RETREG1, REX1BD, RGL1, RGMB, RGS16, RGS2, RHOB, RHOC, RHOF, RIF1, RIPK1, RLF, RND3, RNF123, RNF167, RNGTT, ROCK2, RPL28, RPL36, RPL41, RPL9, RPN1, RPS12, RPS15, RPS27A, RPS3, RPS6KA3, RPS8, RRAS, RRM2, RSF1, RSU1, RUNX2, RUSC2, RYBP, S100A4, S100A6, SAE1, SAP30L, SASS6, SAT1, SCD, SCIN, SCLY, SCML1, SCML2, SCPEP1, SDF2L1, SDHA, SDHD, SEC62, SEL1L3, SELENOW, SF3A2, SFPQ, SFXN1, SGO1, SH3BGRL, SHFL, SHISAL1, SHROOM1, SIGMAR1, SIK1, SIK2, SIKE1, SIRPA, SLC11A2, SLC12A4, SLC16A1, SLC16A3, SLC16A4, SLC16A6, SLC20A2, SLC22A23, SLC22A5, SLC25A40, SLC25A43, SLC29A2, SLC2A1, SLC2A3, SLC31A2, SLC35A2, SLC35B2, SLC39A7, SLC3A2, SLC46A3, SLC52A2, SLC5A6, SLC66A2, SLC7A1, SLC7A11, SLC7A5, SMARCA1, SMARCA5, SMARCD1, SMC3, SMIM3, SNRPE, SNRPG, SNX10, SNX25, SOCS2, SORBS2, SORBS3, SORL1, SOX5, SP110, SPCS2, SPHK1, SRBD1, SRC, SRP14, SRP19, SRP9, SRPX, SRSF3, SRSF7, SS18L2, SSR1, ST3GAL1, ST3GAL6, STARD7, STAT1, STAT3, STAT6, STC2, STIL, STIM1, STK3, STK32B, STK40, STOM, STXBP4, SUCLG2, SUGP2, SUMO3, SUPT4H1, SYNCRIP, SYNRG, SYPL1, TACC3, TAF5L, TALDO1, TAMM41, TAPT1, TARBP2, TBC1D13, TBCB, TBX2, TCF12, TCF7L2, TCHP, TCTN2, TEX2, TFDP1, TFDP2, TFPI2, TGFA, TGFB2, TGFBR2, TGS1, TIMM17A, TIMM17B, TIMM23, TIMM44, TJP2, TLR2, TMED4, TMEM184B, TMEM185B, TMEM248, TMEM54, TMEM65, TMEM98, TMOD1, TMSB10, TNFAIP8, TOB2, TOMM22, TOMM34, TP53, TP53INP1, TPM3, TRAM1, TRAPPC4, TRAT1, TRIB3, TRIM21, TRIM25, TRIM3, TRNAU1AP, TRPC4AP, TRPS1, TSPAN6, TUBA1C, TUBB, TUBG1, TUSC2, U2SURP, UACA, UBA2, UBE2D1, UBE2E1, UBE2S, UBFD1, UNG, UQCRC1, USP1, USP33, USP46, USP9X, VAC14, VAMP8, VASH2, VCAN, VDR, VEGFB, VPS26A, VPS50, WARS1, WASHC4, WBP11, WRNIP1, XPO7, YWHAB, YWHAH, ZBTB10, ZC3H6, ZCCHC24, ZEB2, ZFAND2B, ZFP69B, ZFYVE21, ZKSCAN3, ZMIZ1, ZMYND11, ZNF175, ZNF200, ZNF22, ZNF260, ZNF264, ZNF274, ZNF287, ZNF334, ZNF367, ZNF443, ZNF581, ZNF606, ZNF629, ZNF688, ZNF93, ZNHIT6, ZW10

Column: NIHMS882515-supplement-Supp_Table_4.xlsx-GSEA_Genesets_Analyzed-GPD2
Caption: to annotate differentially enriched biological pathways (Fig. 2b, c, Extended Data Fig. 4, and **Supplementary Table 4a–f**)
Genes (917): AAAS, ABCA2, ABCD1, ABCD3, ABHD3, ACAD8, ACADS, ACAT2, ACSL4, ACTN4, ACTR3, ACVR2A, ADAMTS4, ADGRG6, ADGRV1, ADIPOR1, ADK, ADNP2, ADORA2A, ADORA2B, ADRB2, ADSS2, AEBP1, AHNAK, AIFM2, AIMP1, AIP, AKAP12, AKT1S1, ALAS1, ALX1, AMACR, AMD1, AMOT, AMOTL2, ANAPC13, ANAPC2, ANKH, ANKRA2, ANKS1A, ANLN, ANP32A, ANP32E, ANXA1, ANXA7, AP3M2, AP3S2, APBB2, APC, APH1A, APPL1, APTX, ARCN1, ARF4, ARFIP1, ARFIP2, ARHGAP5, ARHGEF2, ARHGEF3, ARID4A, ARID5A, ARPP21, ASB13, ASB2, ASF1A, ASPH, ATG4B, ATP1A1, ATP1B1, ATP2B1, ATP6V0D1, ATP6V1E1, ATP7A, ATXN1, ATXN2L, AUNIP, AURKA, AURKB, AZI2, BAG1, BARD1, BAX, BAZ1A, BCCIP, BCKDHB, BCL2, BCL2L1, BCL6, BCL7B, BCR, BDH1, BEST1, BEX2, BHLHE40, BIRC3, BLM, BLVRA, BMPR1A, BMPR2, BNIP1, BNIP3, BPHL, BTBD10, BTBD3, BZW1, C1orf54, C5orf22, CACNA2D1, CACNB3, CAMSAP1, CANT1, CAPRIN2, CASP10, CASP3, CASP9, CAVIN1, CBFA2T2, CBL, CBX5, CCDC25, CCDC32, CCDC59, CCDC74A, CCDC88A, CCL18, CCN2, CCNA2, CCND1, CCND3, CCNF, CCNH, CCNK, CCT3, CD200, CD74, CD81, CDC27, CDC45, CDC5L, CDCA7, CDCA7L, CDCA8, CDK1, CDK2AP2, CDK5RAP2, CDKN1A, CDKN1B, CDKN2D, CDKN3, CDV3, CEBPB, CEBPG, CEP350, CERS4, CFAP36, CFLAR, CHEK1, CHRAC1, CIAPIN1, CIB2, CKB, CLASP1, CLEC2D, CLIP4, CLN5, CLOCK, CMSS1, COBLL1, COG3, COL16A1, COL5A2, COL8A2, COMMD7, COPS4, COQ8A, COQ9, CORO1B, COTL1, COX15, CPEB3, CPSF7, CPT1A, CRKL, CSNK1E, CSNK1G3, CSTF2, CTBS, CTDP1, CTNS, CTSH, CTSO, CX3CL1, CXADR, CYB5B, CYBRD1, DAB2, DAP, DBI, DCPS, DCT, DDB2, DDIT4, DEDD, DEPTOR, DHCR24, DHFR, DHPS, DHRS2, DKC1, DKK3, DLGAP5, DLST, DMAC2L, DMC1, DNAAF9, DNAJA1, DNAJC10, DNAJC5, DNAJC9, DND1, DNMT1, DOCK4, DOK1, DPM2, DRG1, DSE, DTNBP1, DTYMK, DUSP2, DUSP26, DUSP5, EBP, EDA, EEF1AKMT1, EFEMP2, EFNB3, EGLN2, EIF2B1, EIF3D, EIF4A1, EIF4A2, EIF4E, ELL, ELOC, ELOVL2, EMC1, EML1, EMP3, EOLA1, EPB41, EPB41L4B, EPHX1, ERCC1, ERF, ESRP1, ETFB, EVI2A, EXO1, F11R, FARSA, FAXDC2, FBL, FBN1, FBN2, FBP1, FERRY3, FES, FEZ1, FGFR3, FHIP1B, FHL2, FHOD3, FKBP3, FKBP7, FLNA, FN1, FOXC1, FOXD3, FOXJ3, FRYL, FST, FSTL3, FTSJ1, FUBP1, FUCA1, FURIN, FYB1, GAB1, GABARAPL1, GADD45A, GALNT1, GALNT7, GASK1B, GBA2, GCH1, GDPD5, GEMIN5, GEMIN6, GGACT, GINS4, GLA, GLI3, GLIPR2, GLMP, GLOD4, GLRX, GLUD1, GLUL, GM2A, GNA12, GNAL, GNG11, GPAM, GPATCH2, GPHN, GPHRA, GPNMB, GPRC5B, GPSM3, GRB14, GRB2, GRHPR, GSAP, GSPT2, GSTK1, GSTP1, GTF2H4, H1-0, H2BC21, H4C3, HADH, HBD, HBEGF, HCFC2, HDAC2, HERC3, HERC5, HERPUD1, HESX1, HHAT, HIPK2, HIVEP1, HLA-DPA1, HLA-F, HLF, HMGB1, HNRNPA1, HOMER2, HPDL, HRAS, HSBP1, HSP90AA1, HSP90B1, HSPA9, HSPE1, HYPK, ICAM1, ID4, IDE, IDI1, IFI16, IFI35, IFIT5, IFITM1, IFNGR1, IGF1R, IGSF3, IL6R, IMPA1, IMPACT, IMPDH1, ING1, INTS6, IRF2, ITGA1, ITGB5, ITM2B, JAG1, JAK1, JAZF1, JDP2, JMY, JUN, KAT6A, KAT7, KAT8, KATNIP, KCNK2, KDELR2, KDM3B, KHDRBS1, KIAA0319L, KIAA0930, KIF11, KIF14, KIFAP3, KLF7, KLHL15, KLRC3, KMO, KNTC1, KPNA5, KPNA6, KPNB1, KRT18, KSR1, LAMA3, LARS2, LBH, LDHB, LDHD, LEF1, LEPROTL1, LGALS3BP, LGR5, LIAS, LIN9, LIPG, LMCD1, LRP12, LRP8, LRPPRC, LRRC49, LRRC61, LRRFIP1, LTB4R, LYSET, MAD2L1, MADD, MAG, MAGEA11, MAGEE1, MAN1B1, MAP1LC3A, MAP3K10, MAP3K11, MAP3K20, MAP3K8, MAP4K1, MAP7D3, MAPRE1, MAPRE3, MARCKS, MARCKSL1, MBP, MCL1, MCM7, MCM8, MDM4, ME3, MED30, MED4, MEF2C, MEF2D, METTL2A, MGAT5, MGLL, MGP, MGST1, MGST2, MICAL2, MIF, MINDY2, MKI67, MKNK1, MKRN1, MMGT1, MNS1, MRPL12, MRPL19, MRPL2, MRPL34, MRPS16, MRPS6, MSI2, MSRB1, MTDH, MTERF1, MTMR6, MUS81, MX1, MXD1, MXD4, MYBL1, MYBL2, MYLK, MYO1D, MYO1E, MYO9B, NAA15, NAALADL2, NADK, NAPRT, NCSTN, NDE1, NDRG4, NDUFA13, NDUFB2, NDUFS2, NDUFS4, NDUFS7, NDUFS8, NEK3, NELFE, NEO1, NETO2, NFASC, NFYA, NIBAN1, NID1, NIPSNAP2, NKTR, NME1, NMI, NOP14, NR4A1, NR4A2, NR6A1, NRCAM, NRP1, NRP2, NRTN, NSD1, NUBPL, NUDT21, NUFIP1, NUMA1, NUMBL, NUP214, NUP37, NUP62, NUP85, NUPR1, OAS1, OAS3, OGG1, OPLAH, OR51I1, ORC3, OSGIN1, OSMR, P2RX4, P3H4, PA2G4, PAFAH1B3, PAQR7, PARD3, PARD6B, PARP4, PBRM1, PC, PCSK6, PDCD4, PDE3A, PDE3B, PDE4B, PDE4DIP, PDK2, PDLIM3, PELI2, PES1, PFKL, PFKP, PGD, PHF6, PHKA1, PICK1, PIK3CA, PIK3R2, PIM1, PIN1, PIR, PKM, PKNOX1, PLA2G15, PLAA, PLCB4, PLEKHA2, PLEKHA4, PLEKHB2, PLP1, PLPP3, PLPP5, PLTP, PML, PMM1, PMM2, PMP22, PNPLA2, PODXL, POLA1, POLB, POLD1, POLE2, POLE3, POLR1A, POLR1B, POLR1F, POLR2F, POLR2L, POLR3H, PON2, PPIC, PPM1H, PPP1R10, PPP1R14A, PPP1R15A, PPP1R16B, PPP1R7, PPP2CA, PPP3CA, PPP3CB, PPT2, PRC1, PRDX1, PRKCE, PRKD1, PRKDC, PRKRA, PRMT5, PRP4K, PRPF31, PSAT1, PSMA2, PSMA5, PSMB6, PSMB8, PSMC2, PSMC4, PSMC5, PSME2, PSME4, PTGDS, PTGFRN, PTOV1, PTPN14, PTPRZ1, RAB11A, RAB11FIP5, RAB13, RAB30, RAB38, RAB4B, RAD50, RAD51AP1, RALB, RAMP1, RAP1A, RASA1, RASGRP3, RASSF7, RBFOX1, RBM26, RBM43, RBMS1, RBX1, REL, REPS2, REXO2, RFC3, RGS14, RGS16, RGS2, RHOBTB3, RHOC, RHOT2, RIPK1, RIPK2, RNASE4, RNF14, RNF19B, RNF20, RNF34, RNPC3, RO60, RPA2, RPL29, RPLP1, RPN2, RPP14, RPS13, RPS16, RPS23, RPS28, RPS3A, RPS6KA4, RPS6KA5, RPS7, RPS9, RRM1, RRM2, RXRG, S100A10, SAP18, SARAF, SATB1, SCAMP2, SCG5, SCLT1, SCML1, SCML2, SCN1B, SCN4B, SCOC, SDC1, SDHB, SDHD, SEC22B, SEC24A, SEC24D, SEMA3A, SEMA3B, SEMA4D, SEPHS2, SERGEF, SERPINE2, SET, SETDB1, SH3BP2, SH3GL1, SH3KBP1, SHANK3, SIAH2, SIK1, SIK2, SIK3, SLC13A3, SLC16A2, SLC16A6, SLC17A5, SLC1A1, SLC1A5, SLC22A4, SLC23A2, SLC25A19, SLC25A35, SLC2A11, SLC2A3, SLC35A3, SLC35B2, SLC35B4, SLC35F2, SLC38A2, SLC44A1, SLC6A6, SLC6A8, SLC7A1, SLC7A6, SMAD1, SMAD2, SMAD7, SMARCE1, SMC2, SMC3, SMG1, SMIM14, SMO, SMUG1, SNAP25, SNAPC2, SNAPC3, SNRK, SNX10, SNX11, SOCS2, SOD1, SOD2, SORBS2, SORD, SOS1, SOX4, SP1, SP3, SPC24, SPDL1, SPINT1, SPMIP6, SPP1, SPRY2, SQLE, SQSTM1, SRGN, SRP54, SRPK1, SRSF4, SRSF9, SRXN1, SSH1, SSPN, SSR2, ST3GAL5, STK25, STK32B, STK38, STX16, STX4, SUCO, SUPT4H1, SVIL, SYVN1, TAP1, TAPBP, TARS1, TBC1D16, TCEA1, TCEAL9, TCF3, TCF7L1, TERF2IP, TERT, TESK2, TFDP1, TFRC, TGFA, THEM4, THOC2, THOC7, THRAP3, TIAL1, TIAM2, TIMM44, TIMM8B, TIMP2, TIPARP, TK1, TKT, TLE1, TLNRD1, TM4SF1, TMCC1, TMEM109, TMEM120B, TMEM143, TMEM150C, TMEM268, TMEM45A, TNFAIP8, TNFRSF10B, TOB1, TOMM34, TOP2B, TPD52L1, TPR, TPST2, TRAFD1, TRIB1, TRIM22, TRIM23, TRIM36, TRMT1, TSC1, TSC2, TSKU, TSPYL1, TST, TUBA1B, TUBB4B, U2AF1, U2AF2, UBA2, UBE2D3, UBE2N, UBE2QL1, UBE2Z, UBL4A, UBR2, UCK2, UCP2, UGDH, UHRF1, UNG, UPF1, UPF3B, USP54, VAT1, VAX2, VEGFA, VEGFB, VIM, VLDLR, VMP1, VPS25, VTA1, WDFY3, WDR13, WIPF2, WNK1, WWP1, WWTR1, XPA, XPO1, YWHAZ, ZBTB20, ZBTB43, ZBTB47, ZC3H13, ZCCHC3, ZDHHC21, ZEB1, ZFP36L1, ZFTRAF1, ZNF136, ZNF148, ZNF157, ZNF185, ZNF24, ZNF274, ZNF281, ZNF287, ZNF35, ZNF365, ZNF394, ZNF580, ZNF671, ZNF93, ZW10, ZZZ3

Column: NIHMS882515-supplement-Supp_Table_4.xlsx-GSEA_Genesets_Analyzed-TSFM
Caption: to annotate differentially enriched biological pathways (Fig. 2b, c, Extended Data Fig. 4, and **Supplementary Table 4a–f**)
Genes (918): AADAT, ABCC1, ABCC4, ABCD4, ABI2, ACACA, ACADVL, ACOX1, ACSM3, ACTN4, ACVR1, ADIPOR2, ADSS1, AGL, AGPAT4, AGRN, AHCYL2, AHR, AKAP5, AKR1B1, AKT1S1, ALAS1, ALDOC, AMOT, ANGPTL2, ANK3, ANKEF1, ANKRD27, ANKRD33B, ANKRD37, ANKRD44, ANLN, ANXA1, ANXA4, AP4S1, APC, APOC1, APOO, APPL2, AR, ARFGEF3, ARG2, ARGLU1, ARHGAP35, ARHGEF11, ARHGEF16, ARHGEF7, ARID3B, ARL6, ARL6IP1, ARMCX1, ARNT, ARSG, ASXL1, ATF2, ATF7IP, ATG4A, ATG5, ATG7, ATP1A1, ATP2B1, ATP2B4, ATP5PF, ATP6V0A1, ATP9A, AUTS2, B2M, BAK1, BCL10, BCL6, BCL7A, BCL9, BCR, BDH1, BICC1, BICD1, BID, BIRC6, BLM, BLMH, BLVRA, BLVRB, BNIP3, BPGM, BPHL, BRAF, BRAP, BRD2, BRF1, BTBD3, BTG2, BTN3A2, BTN3A3, BUB1, BYSL, C2, C2CD2, C3orf18, C5, CAD, CALCOCO1, CALM1, CAMK2D, CAPN5, CARNMT1, CASK, CASP10, CASP8AP2, CAVIN1, CBS, CBX5, CCDC107, CCL18, CCN1, CCNB1, CCNB1IP1, CCNE2, CCNT1, CCT5, CCT6A, CD55, CDC27, CDC34, CDC42, CDC7, CDCA3, CDK10, CDK14, CDKN2A, CDKN2AIP, CDT1, CDYL, CELF1, CELF2, CENPA, CENPF, CFLAR, CHD9, CHEK1, CHIC2, CISD3, CISH, CITED2, CLASP2, CLCN4, CLCN5, CLGN, CLN6, CLOCK, CLTA, CLTRN, CNIH4, CNN2, CNOT6, COA4, COG2, COG3, COL12A1, COL18A1, COL3A1, COMMD5, COPA, COPB2, COPG2, COQ3, CORO1C, CPEB2, CPSF7, CRABP2, CREB5, CREBRF, CREM, CRYAB, CSAD, CSGALNACT1, CSNK1A1, CST3, CSTF2, CTSB, CTSC, CTSD, CTSO, CTTN, CUEDC1, CUL1, CUL5, CUTA, CX3CL1, CYBB, CYLD, CYP1B1, CYTH1, DBI, DCP1B, DDIT4, DDX20, DEK, DENND3, DERL3, DGKH, DHRS7, DHX36, DHX58, DHX9, DLX5, DNAJA1, DNAJB5, DNASE2, DPEP1, DPM3, DPYSL3, DTX3, DUSP3, DUSP6, DXO, EAPP, EEF2K, EGLN1, EGR1, EHF, EID1, EIF3F, EIF4A3, EIF4EBP3, EIF4G1, EIF5A, ELAVL1, ELF1, ELMO1, ELOVL5, ELOVL6, ELP5, EMD, EMILIN2, EML1, EML2, EMP2, EMP3, ENAH, ENO1, ENO2, ENTPD5, EPB41, EPB41L2, EPDR1, EPS15, ERCC2, ETS2, ETV1, EXO1, EXPH5, EXT1, FAIM, FAIM2, FAM131A, FAM168A, FAR2, FARSB, FASN, FBXO22, FBXO42, FEN1, FEZ1, FGD1, FGFR3, FGFR4, FH, FHL2, FKBP5, FLII, FLYWCH2, FOS, FRY, FZD1, FZD8, GABARAP, GADD45B, GALK1, GALNT11, GALNT12, GALNT2, GALNT3, GALNT5, GANAB, GATAD2A, GBA1, GBA2, GBP1, GCNT1, GCNT2, GCSH, GDF10, GDI2, GET3, GGCX, GLA, GLCCI1, GMPR, GNAO1, GNAS, GNG10, GNG11, GNL1, GOLGA7, GOSR2, GOT1, GPATCH1, GPATCH4, GPCPD1, GPNMB, GRHPR, GRPEL1, GSN, GSTA1, GSTA4, GTF2A2, GTF2I, GTPBP4, GUCD1, GUSB, H2AC8, H2BC21, H4C8, HABP4, HACD3, HAGH, HBD, HCLS1, HEBP1, HELLS, HERC5, HIPK1, HIPK2, HIPK3, HK2, HMGA1, HMGB2, HMGN1, HNRNPA3, HNRNPD, HNRNPR, HOXD8, HR, HRAS, HRK, HSP90AA1, HSPD1, HYOU1, ICAM1, ID2, IDH1, IDH2, IFI16, IFI44, IFIT1, IFITM1, IGF1R, IGF2BP2, IGF2BP3, IGFBP2, IL12A, IL13RA1, IL6R, IL6ST, IL7R, ILF2, IMPDH1, INVS, IP6K2, IPO8, IPPK, IRAK4, IRF4, ISCA2, ISCU, ITFG1, ITGAV, ITGB1BP1, ITPR1, ITPR2, IVNS1ABP, JMJD1C, JUP, KAT6B, KCNS3, KCTD15, KHDRBS1, KHSRP, KIAA1586, KIF14, KIF18A, KIF1B, KIF20B, KIF22, KIF23, KLF4, KLHL24, KLRG1, KPNA4, KPNB1, KSR1, KYAT1, LAMC1, LAMC3, LAMP2, LAMTOR5, LIF, LMAN2L, LMF2, LMO1, LOX, LOXL2, LRIG1, LRP2, LRP5, LRRC58, LRSAM1, LSM14A, LY6E, LYRM9, MAD1L1, MAF, MAFF, MAL, MANF, MAP1B, MAP1LC3B, MAP2K2, MAP3K10, MAP3K20, MAP3K3, MAP6, MAPK13, MAPK6, MAPK8, MAPK8IP1, MAPRE2, MAPT, MARCKS, MAST2, MATN2, MAX, MCF2L, MCM3, MCM8, MCTS1, MED1, MEIS1, MEIS2, MELK, MFGE8, MFN2, MICAL1, MIEN1, MIIP, MKLN1, MLEC, MLLT11, MMS19, MPHOSPH6, MPP2, MPZL2, MR1, MRM2, MRPL12, MRPL13, MRPL28, MRPL3, MRPL57, MRPL58, MRPS18B, MRPS21, MRPS27, MRPS31, MSI2, MSN, MT1G, MT1X, MTHFR, MTMR4, MTRR, MVK, MXD4, MYBL1, MYBL2, MYC, MYCL, MYD88, MYO5A, MYO5C, NAGK, NAGPA, NAP1L1, NASP, NAV2, NAV3, NBL1, NCAPH, NCOR1, NDUFA3, NDUFB3, NDUFB4, NDUFB6, NDUFB7, NDUFB8, NDUFC2, NDUFS2, NDUFS3, NEDD4L, NEIL1, NEIL3, NEK2, NELFE, NEMF, NF2, NFE2L1, NFKBIA, NHERF1, NKD1, NLK, NLN, NME1, NOLC1, NOP14, NOP53, NPC2, NPL, NPM1, NPR2, NQO1, NR0B1, NR2F1, NR2F2, NR3C1, NR3C2, NR5A2, NRAS, NRP1, NTAQ1, NUAK1, NUP133, NUP205, NUP43, NUP50, NUP85, NUP98, NXT1, OBI1, OBSL1, ODC1, OGDHL, OGG1, OIP5, OLFML2A, OMG, OPRD1, OPTN, OSBPL10, OSBPL11, OSGIN1, OSMR, P2RX7, P4HA2, PACSIN2, PAFAH1B1, PAFAH2, PAK1, PALM2AKAP2, PBX1, PCDH11X, PCNA, PDE4DIP, PDGFA, PDGFC, PDK1, PDLIM3, PDXDC1, PEBP1, PELI1, PEX1, PFDN5, PFKP, PFN1, PFN2, PGAM1, PHACTR3, PHB2, PHF21A, PHF5A, PHIP, PI4K2B, PI4KA, PICK1, PIK3CB, PIK3R3, PINK1, PITPNA, PLA2G12A, PLA2G15, PLAUR, PLCG1, PLCXD2, PLEKHG5, PLEKHH3, PLSCR1, PLXNB2, PNMA1, PNP, PNPLA6, POLA1, POLB, POLQ, POLR1C, POLR2F, POLR2J3, POLR3GL, PPARD, PPIA, PPIF, PPIH, PPP1R14B, PPP1R16B, PPP1R8, PPP2CA, PPP3CA, PPP6C, PPT1, PRKAR1B, PRNP, PRPF3, PRUNE2, PRXL2C, PSAP, PSMA3, PSMA5, PSMA6, PSMB10, PSMB7, PSMB9, PSMC3, PSMC5, PSMC6, PSME3, PTGDS, PTK2B, PTP4A2, PTPDC1, PTPN11, PTPRA, PTPRF, PURB, PXDN, PXN, RAB11FIP4, RAB2A, RAB30, RAB35, RAB3GAP1, RABEP1, RABEPK, RACGAP1, RAD51C, RAD54L, RALA, RALGAPA1, RAN, RANBP2, RAP2B, RASA1, RB1, RBM42, RBP1, RBSN, RCAN1, RCAN2, RELA, RELB, REPIN1, REST, REXO4, RFC2, RGS12, RHOB, RHOBTB2, RHOG, RILPL2, RIPPLY3, RIT1, RNF144B, RNF150, RNF181, RNF19B, RNF38, RNMT, RNPEP, ROCK1, RPA1, RPA4, RPL12, RPL13A, RPL27A, RPL35, RPN2, RPS10, RPS14, RPS19, RPS29, RRAGA, RRAS2, RRM1, RRN3, RRP9, RTN4R, RUVBL1, RXRA, SAMD4A, SBK1, SC5D, SCARB2, SCD, SCG5, SCML1, SDCBP, SDHB, SDHC, SEC24A, SELENOP, SELENOS, SELENOW, SEMA4F, SEPHS1, SEPSECS, SERP1, SERTAD2, SFRP1, SGK1, SH3BGRL2, SH3PXD2B, SHFL, SHISA4, SHROOM1, SHROOM2, SIAH1, SINHCAF, SIRPA, SIRT1, SIX1, SKIL, SLBP, SLC13A3, SLC15A4, SLC16A2, SLC1A3, SLC1A4, SLC25A11, SLC25A21, SLC25A3, SLC29A1, SLC29A2, SLC2A8, SLC35A1, SLC35D1, SLC41A2, SLC44A1, SLC5A6, SMAD3, SMC3, SMS, SMUG1, SNTA1, SNX17, SOBP, SOD1, SORBS1, SOX4, SOX6, SPC25, SPECC1, SPINT1, SPOCK1, SPON2, SPRED2, SPSB1, SQSTM1, SRGN, SRP14, SRP68, SRSF1, SRSF5, STARD7, STK17A, STK32B, STK38, STMN1, STOX1, STRA6, STX1A, STXBP3, SUGP1, SUMO1, SUMO2, SUPT4H1, SURF1, SWAP70, SYTL2, TAF1, TAF13, TAF1L, TAF4B, TAGLN, TARDBP, TBC1D4, TBC1D9B, TDRKH, TENT5A, TF, TGFB1I1, TGFB2, TGFBR1, TGFBR3, TGIF1, THBS4, THEMIS2, TIMM8B, TINF2, TKTL1, TLE1, TLK1, TMED10, TMED3, TMEM127, TMEM176B, TMEM50B, TMEM59, TMX4, TNFRSF10B, TNFRSF12A, TNFRSF19, TNS3, TONSL, TOP1, TOP2A, TOP2B, TOPORS, TP53BP1, TP53INP2, TP53RK, TPD52, TPR, TRAF1, TRAM2, TRAPPC1, TRIM13, TRIM2, TRIM23, TRIM24, TRIP12, TRMT10B, TSC22D3, TSPO, TSPYL1, TTC27, TTK, TTYH1, TUBB2B, TUBB4B, TUBB6, TUBD1, TXNRD1, TXNRD3, UBA52, UBB, UBR4, UBTD2, UBXN4, UHMK1, UQCRB, USP25, USP33, UTP3, VASP, VBP1, VCL, VEGFA, VIM, VPS25, VPS37B, WARS1, WDR12, WDR45, WEE1, WIPI1, WNK1, WWOX, XBP1, XPC, XPO1, YWHAH, ZBED3, ZC3H15, ZFAND1, ZFTRAF1, ZMYM4, ZMYND11, ZNF136, ZNF148, ZNF177, ZNF195, ZNF264, ZNF354A, ZNF367, ZNF544, ZNF593, ZNF652, ZNF703, ZNF749, ZNFX1, ZWINT
